Paper: PMC6090926
Gene lists read by software from the paper's tables and supplementary files (Rummagene). Names were converted to human gene symbols, whatever the organism studied; row order is not kept.

Column: 13024_2018_Article_273.nxml--Candidate_gene
Caption: Collectively, this evidence show that aSyn pathology can be modulated by LRRK**2**  Genes associated to PD, their involvement in p38/MAPK signaling and ALPGBANot studiedNUCKS1Yes (activated by p38 MAPK signaling) [156]SIPA1L2TMEM163STK39CHMP2BMCCC1TMEM175Yes (modulation of p38 MAPK signaling in different cell types) [162, 163]Possible implication in p38 MAPK signaling [164]FAM200BYes (implication in p38 MAPK signaling in T cells) [166, 167]No phosphorylation of MAPKs in mouse macrophages [170]FAM47EYes (activation of p38 MAPK signaling) [171]SNCAHLA-DRB6KLHL7Possible involvement in p38 MAPK signaling [174–176]MICU3Yes (activation of MAPK signaling) [178, 179]BAG3DLG2MIR4697LRRK2OGFOD2GCH1TMEM229BVPS13CZNF646No (upregulation of MEK/ERK MAPK signaling) [192]ARHGAP27Yes (activation of ERK and p38 MAPK signaling) [193, 194]Yes (hyperphosphorylation mediated by p38 MAPK signaling) [195–198]SYT4Yes (implication in p38 MAPK signaling) [149, 150, 153, 201, 202]LSM7DDRGK1ITPKBIL1R2SCN3ASATB1NCKIPSDALAS1Yes (activation of p38 MAPK signaling)[195, 210, 211]Yes (activation of p38 MAPK signaling) [215]ANK2ELOVL7ZNF184CTSBSORBS3SH3GL2FAM171A1GALCCOQ7TOX3ATP6V0A1
Genes (42): ZNF184 DLG2 FAM171A1 STK39 MCCC1 ITPKB ARHGAP27 TMEM163 KLHL7 SORBS3 CHMP2B TOX3 LSM7 ZBED11 VPS13C NCKIPSD ANK2 LRRK2 GBA1 IL1R2 TMEM229B BAG3 MICU3 ELOVL7 FAM47E TMEM175 SYT4 ALAS1 OGFOD2 CTSB SATB1 DDRGK1 SIPA1L2 GALC SH3GL2 ZNF646 SNCA GCH1 NUCKS1 SCN3A ATP6V0A1 COQ7
